Paper: PMC13785388
Source: Rummagene, which extracts columns of genes from supplementary tables. Genes are given as human symbols even where the study used another organism, and not in the table's order.

Column: v1.xml-Table_1-Formulation
Genes (5): F5 F2 F3 F7 ATP5PF
